Paper: PMC11302292
Source: Rummagene, which extracts columns of genes from supplementary tables. Genes are given as human symbols even where the study used another organism, and not in the table's order.

Column: 12885_2024_12741_MOESM3_ESM.xlsx-Ferroptosis-Related_Genes-Additional_file_3_Gene_symbols_of_ferroptosis-related_genes_FRGs_and_cuproptosis-related_genes_CRGs
Genes (508): ABCC1 ABCC5 ABHD12 ACADSB ACO1 ACOT1 ACSF2 ACSL1 ACSL3 ACSL4 ACSL5 ACSL6 ACVR1B ADAM23 ADAMTS13 ADIPOQ AEBP2 AGPAT3 AGPS AHCY AIFM2 AKR1C1 AKR1C2 AKR1C3 AKT1S1 ALB ALDH3A2 ALOX12 ALOX12B ALOX15 ALOX15B ALOX5 ALOXE3 AMN ANGPTL7 ANO6 AQP3 AQP5 AQP8 AR ARF6 ARRDC3 ASAH2 ASNS ATF2 ATF3 ATF4 ATG13 ATG16L1 ATG3 ATG4D ATG5 ATG7 ATM ATP5MC3 ATP6V1G2 AURKA BACH1 BAP1 BCAT2 BECN1 BEX1 BID BMAL1 BNIP3 BRD2 BRD3 BRD4 BRD7 BRDT BRPF1 CA9 CAMKK2 CAPG CARS1 CAV1 CBR1 CBS CCDC6 CD44 CD82 CDC25A CDCA3 CDH1 CDKN1A CDKN2A CDO1 CEBPG CFL1 CGAS CHAC1 CHMP1A CHMP5 CHMP6 CHP1 CIRBP CISD1 CISD2 CISD3 CLTRN COPZ1 COQ2 COX4I2 CP CPEB1 CREB1 CREB3 CREB5 CS CTH CTSB CXCL2 CYB5R1 CYBB CYGB CYP4F8 DAZAP1 DCAF7 DDIT3 DDIT4 DDR2 DECR1 DHODH DLD DNAJB6 DPEP1 DPP4 DRD4 DRD5 DUOX1 DUOX2 DUSP1 ECH1 EGFR EGLN2 EGR1 EIF2AK4 EIF2S1 ELAVL1 ELOVL5 EMC2 ENO3 ENPP2 EPAS1 ETV4 EZH2 FABP4 FADS1 FADS2 FANCD2 FAR1 FARP2 FBXW7 FDFT1 FGF21 FH FLT3 FNDC5 FOXO4 FTH1 FTL FTMT FURIN FXN FZD7 G6PD GABARAPL1 GABARAPL2 GABPB1 GALNT14 GCH1 GCLC GCLM GDF15 GJA1 GLRX5 GLS2 GOT1 GPAT4 GPT2 GPX2 GPX4 GRIA3 GSK3B GSS GSTM1 GSTZ1 HAMP HAVCR1 HBA1 HCAR1 HDDC3 HELLS HERPUD1 HIC1 HIF1A HILPDA HMGB1 HMGCR HMOX1 HNF4A HRAS HSD17B11 HSF1 HSPA5 HSPB1 IDH1 IDH2 IDO1 IFNA1 IFNA10 IFNA13 IFNA14 IFNA16 IFNA17 IFNA2 IFNA21 IFNA4 IFNA5 IFNA6 IFNA7 IFNA8 IFNG IL1B IL33 IL6 INTS2 IREB2 ISCU JDP2 JUN KDM3B KDM4A KDM5A KDM5C KDM6B KEAP1 KIF20A KLF2 KLHDC3 KLHL24 KMT2D KRAS LAMP2 LCE2C LCN2 LGMN LIFR LIG3 LONP1 LPCAT3 LPIN1 LRRFIP1 LURAP1L LYRM1 MAFG MAP1LC3A MAP1LC3B MAP1LC3B2 MAP1LC3C MAP3K11 MAP3K14 MAP3K5 MAPK1 MAPK14 MAPK3 MAPK8 MAPK9 MAPKAP1 MARCHF5 MDM2 MDM4 MEF2C METTL14 MFN2 MGST1 MIB1 MIB2 MICU1 MIOX MLLT1 MLST8 MMD MMP13 MPC1 MS4A15 MT1G MT3 MTCH1 MTDH MTF1 MTOR MUC1 MYB MYCN NCF2 NCOA3 NCOA4 NDRG1 NEDD4 NEDD4L NF2 NFE2L2 NFS1 NGB NNMT NOS2 NOX1 NOX3 NOX4 NOX5 NQO1 NR1D1 NR1D2 NR4A1 NR5A2 NRAS NT5DC2 NUPR1 OSBPL9 OTUB1 OXSR1 P4HB PANX1 PANX2 PAQR3 PARK7 PARP1 PARP10 PARP11 PARP12 PARP14 PARP15 PARP16 PARP2 PARP3 PARP4 PARP6 PARP8 PARP9 PCBP1 PCBP2 PCK2 PDK4 PDSS2 PEBP1 PEDS1 PEX10 PEX12 PEX2 PEX3 PEX6 PGD PGRMC1 PHF21A PHKG2 PIEZO1 PIK3CA PIR PLA2G6 PLIN2 PLIN4 PML POM121L12 POR PPARA PPARD PPARG PPP1R13L PRDX1 PRDX6 PRKAA1 PRKAA2 PRKCA PRNP PROK2 PROM2 PRR5 PSAT1 PTEN PTGS2 PTPN18 PTPN6 QSOX1 RARRES2 RB1 RBMS1 RELA RGS4 RICTOR RIPK1 RNF113A RPL8 RPTOR RRM2 SAT1 SAT2 SCD SCP2 SELENOI SELENOS SENP1 SESN2 SETD1B SIAH2 SIRT1 SIRT2 SIRT3 SIRT6 SLC11A2 SLC16A1 SLC1A4 SLC1A5 SLC25A28 SLC2A1 SLC2A12 SLC2A14 SLC2A3 SLC2A6 SLC2A8 SLC38A1 SLC39A14 SLC39A7 SLC39A8 SLC3A2 SLC40A1 SLC7A11 SLC7A5 SMAD7 SMG9 SMPD1 SNCA SNX4 SNX5 SOCS1 SOX2 SP1 SQSTM1 SRC SREBF1 SREBF2 SRSF9 SRXN1 STAT3 STEAP3 STING1 STK11 STMN1 SUV39H1 TAFAZZIN TBK1 TERT TF TFAM TFAP2A TFAP2C TFR2 TFRC TGFB1 TGFBR1 TIMM9 TIMP1 TLR4 TMBIM4 TMEM164 TMSB4X TMSB4Y TNFAIP3 TOR2A TP53 TP63 TRIB2 TRIB3 TRIM21 TRIM26 TRIM46 TSC1 TSC22D3 TTPA TUBE1 TXN TXNIP TXNRD1 TYRO3 UBC ULK1 ULK2 USP11 USP35 USP7 VCP VDAC2 VDAC3 VDR VEGFA VLDLR WIPI1 WIPI2 WWTR1 XBP1 YAP1 YTHDC2 YWHAE YY1AP1 ZEB1 ZFP36 ZFP69B ZNF419

Column: 12885_2024_12741_MOESM3_ESM.xlsx-Ferroptosis-Related_Genes-Unnamed_1
Genes (488): ABCC1 ABCC5 ABHD12 ACADSB ACO1 ACOT1 ACSF2 ACSL1 ACSL3 ACSL4 ACVR1B ADAM23 ADAMTS13 ADIPOQ AEBP2 AGPAT3 AGPS AHCY AIFM2 AKR1C1 AKR1C2 AKR1C3 AKT1S1 ALB ALDH3A2 ALOX12 ALOX12B ALOX15 ALOX15B ALOX5 ALOXE3 AMN ANGPTL7 ANO6 AQP3 AQP5 AQP8 AR ARF6 ARRDC3 ASAH2 ASNS ATF2 ATF3 ATF4 ATG13 ATG16L1 ATG3 ATG4D ATG5 ATG7 ATM ATP5MC3 ATP6V1G2 AURKA BACH1 BAP1 BCAT2 BECN1 BEX1 BID BMAL1 BNIP3 BRD2 BRD3 BRD4 BRD7 BRDT BRPF1 CA9 CAMKK2 CAPG CARS1 CAV1 CBR1 CBS CCDC6 CD44 CD82 CDC25A CDCA3 CDH1 CDKN1A CDKN2A CDO1 CEBPG CFL1 CGAS CHAC1 CHMP1A CHMP5 CHMP6 CHP1 CIRBP CISD1 CISD2 CISD3 CLTRN COPZ1 COX4I2 CP CPEB1 CREB1 CREB3 CREB5 CS CTSB CXCL2 CYB5R1 CYBB CYGB CYP4F8 DAZAP1 DCAF7 DDIT3 DDIT4 DDR2 DECR1 DHODH DLD DNAJB6 DPEP1 DPP4 DRD4 DRD5 DUOX1 DUOX2 DUSP1 ECH1 EGFR EGLN2 EGR1 EIF2AK4 EIF2S1 ELAVL1 ELOVL5 EMC2 ENO3 ENPP2 EPAS1 ETV4 EZH2 FABP4 FADS1 FADS2 FANCD2 FAR1 FBXW7 FGF21 FH FLT3 FNDC5 FOXO4 FTH1 FTL FTMT FURIN FXN FZD7 G6PD GABARAPL1 GABARAPL2 GABPB1 GALNT14 GCH1 GCLC GDF15 GJA1 GLRX5 GLS2 GOT1 GPAT4 GPT2 GPX2 GPX4 GRIA3 GSK3B GSTM1 GSTZ1 HAMP HAVCR1 HBA1 HCAR1 HDDC3 HELLS HERPUD1 HIC1 HIF1A HILPDA HMGB1 HMOX1 HNF4A HRAS HSD17B11 HSF1 HSPA5 HSPB1 IDH1 IDH2 IDO1 IFNA1 IFNA10 IFNA13 IFNA14 IFNA16 IFNA17 IFNA2 IFNA21 IFNA4 IFNA5 IFNA6 IFNA7 IFNA8 IFNG IL1B IL33 IL6 INTS2 IREB2 ISCU JDP2 JUN KDM3B KDM4A KDM5A KDM5C KDM6B KEAP1 KIF20A KLF2 KLHDC3 KLHL24 KMT2D KRAS LAMP2 LCE2C LCN2 LGMN LIFR LIG3 LONP1 LPCAT3 LPIN1 LRRFIP1 LURAP1L LYRM1 MAFG MAP1LC3A MAP3K11 MAP3K14 MAP3K5 MAPK1 MAPK14 MAPK3 MAPK8 MAPK9 MAPKAP1 MARCHF5 MDM2 MDM4 MEF2C METTL14 MFN2 MGST1 MIB1 MIB2 MICU1 MIOX MLLT1 MLST8 MMD MMP13 MPC1 MS4A15 MT1G MT3 MTCH1 MTDH MTF1 MTOR MUC1 MYB MYCN NCF2 NCOA3 NCOA4 NDRG1 NEDD4 NEDD4L NF2 NFE2L2 NFS1 NGB NNMT NOS2 NOX1 NOX3 NOX4 NOX5 NQO1 NR1D1 NR1D2 NR4A1 NR5A2 NRAS NT5DC2 NUPR1 OSBPL9 OTUB1 OXSR1 P4HB PANX1 PANX2 PAQR3 PARK7 PARP1 PARP10 PARP11 PARP12 PARP14 PARP15 PARP16 PARP2 PARP3 PARP4 PARP6 PARP8 PARP9 PCK2 PDK4 PDSS2 PEBP1 PEDS1 PEX10 PEX12 PEX2 PEX3 PEX6 PGD PGRMC1 PHF21A PHKG2 PIEZO1 PIK3CA PIR PLA2G6 PLIN2 PLIN4 PML POM121L12 POR PPARA PPARD PPARG PPP1R13L PRDX1 PRDX6 PRKAA1 PRKAA2 PRKCA PROK2 PROM2 PRR5 PSAT1 PTEN PTGS2 PTPN18 PTPN6 QSOX1 RARRES2 RB1 RBMS1 RELA RGS4 RICTOR RIPK1 RPL8 RPTOR RRM2 SAT1 SCD SCP2 SELENOI SELENOS SENP1 SESN2 SETD1B SIAH2 SIRT1 SIRT2 SIRT3 SIRT6 SLC11A2 SLC16A1 SLC1A4 SLC1A5 SLC25A28 SLC2A1 SLC2A12 SLC2A14 SLC2A3 SLC2A6 SLC2A8 SLC38A1 SLC39A14 SLC39A7 SLC3A2 SLC40A1 SLC7A11 SLC7A5 SMAD7 SMG9 SMPD1 SNCA SNX4 SNX5 SOCS1 SOX2 SP1 SQSTM1 SRC SREBF1 SREBF2 SRSF9 SRXN1 STAT3 STEAP3 STING1 STK11 STMN1 SUV39H1 TAFAZZIN TBK1 TERT TF TFAM TFAP2A TFAP2C TFR2 TFRC TGFB1 TGFBR1 TIMM9 TIMP1 TLR4 TMBIM4 TMSB4X TMSB4Y TNFAIP3 TOR2A TP53 TP63 TRIB2 TRIB3 TRIM21 TRIM26 TRIM46 TSC1 TSC22D3 TTPA TUBE1 TXN TXNIP TXNRD1 TYRO3 UBC ULK1 ULK2 USP11 USP35 USP7 VCP VDAC2 VDR VEGFA VLDLR WIPI1 WIPI2 WWTR1 XBP1 YAP1 YTHDC2 YWHAE YY1AP1 ZEB1 ZFP36 ZFP69B ZNF419

Column: 12885_2024_12741_MOESM3_ESM.xlsx-Ferroptosis-Related_Genes-Unnamed_2
Genes (5): AIFM2 GPX4 SLC39A7 SLC7A11 TMEM164

Column: 12885_2024_12741_MOESM3_ESM.xlsx-Ferroptosis-Related_Genes-Unnamed_3
Genes (41): ACSL1 ACSL3 ACSL4 ACSL5 ACSL6 ALOX15 ATG5 ATG7 CP CYBB FTH1 FTL FTMT GCLC GCLM GPX4 GSS HMOX1 LPCAT3 MAP1LC3A MAP1LC3B MAP1LC3B2 MAP1LC3C NCOA4 PCBP1 PCBP2 PRNP SAT1 SAT2 SLC11A2 SLC39A14 SLC39A8 SLC3A2 SLC40A1 SLC7A11 STEAP3 TF TFRC TP53 VDAC2 VDAC3

Column: 12885_2024_12741_MOESM3_ESM.xlsx-Ferroptosis-Related_Genes-Unnamed_4
Genes (64): ACSL1 ACSL3 ACSL4 ACSL5 ACSL6 AIFM2 AKR1C1 AKR1C2 AKR1C3 ALOX15 ATG5 ATG7 BACH1 CBS CHMP5 CHMP6 CISD1 COQ2 CP CTH CYBB DPP4 FDFT1 FTH1 FTL FTMT GCH1 GCLC GCLM GPX4 GSS HMGCR HMOX1 HSPB1 IREB2 LPCAT3 MAP1LC3A MAP1LC3B MAP1LC3C NCOA4 NOX1 NOX4 PCBP1 PCBP2 PHKG2 POR PRNP SAT1 SAT2 SLC11A2 SLC1A5 SLC38A1 SLC39A14 SLC39A8 SLC3A2 SLC40A1 SLC7A11 STEAP3 TF TFRC TP53 TXNRD1 VDAC2 VDAC3

Column: 12885_2024_12741_MOESM3_ESM.xlsx-Cuproptosis-related_Genes-Table_S2_Gene_symbol_list_of_CRGs
Genes (78): ABCB7 ACO2 AOC3 ATOX1 ATP7A ATP7B CCL8 CCS CD274 CDK5RAP1 CDKN2A CHD7 CISD1 CMC1 COA6 COX11 COX17 CP DBH DBT DLAT DLD DLK2 DLST DNA2 DPYD ELP3 FDX1 GCSH GLRX5 GLS GSS H3C1 ISCA2 LIAS LIPT1 LIPT2 LOXL2 MAP2K1 MAP2K2 MT-CO1 MT-CO2 MT1A MT1B MT1E MT1F MT1G MT1H MT1M MT1X MT2A MTF1 NFE2L2 NLRP3 NTHL1 PDE3B PDHA1 PDHB PDK1 PLOD1 POLE PPAT SCO1 SCO2 SDHB SLC25A3 SLC31A1 SLC31A2 SOD1 SURF1 TYR UBE2D1 UBE2D2 UBE2D3 UBE2D4 ULK1 ULK2 VEGFA

Column: 12885_2024_12741_MOESM4_ESM.xlsx-Immune_Checkpoint-Additional_file_4_Table_S3_Immune_checkpoint
Genes (16): CD27 CD274 CD28 CD40 CD86 CTLA4 HAVCR2 IDO1 LAG3 PDCD1 PDCD1LG2 PVR TNFRSF18 TNFRSF4 TNFRSF9 VTCN1

Column: 12885_2024_12741_MOESM4_ESM.xlsx-Immune_Checkpoint-Unnamed_1
Genes (12): CD27 CD274 CD40 CD86 CTLA4 PDCD1LG2 PVR TNFRSF18 TNFRSF4 TNFRSF9 VSIR VTCN1

Column: 12885_2024_12741_MOESM6_ESM.xlsx-FRG-Additional_file_6_Results_of_differential_expression_analysis_DEA_of_ferroptosis-related_genes_FRGs_and_cuproptosis-related_genes_CRGs
Genes (475): ABCC1 ABCC5 ABHD12 ACADSB ACO1 ACOT1 ACSF2 ACSL1 ACSL3 ACSL4 ACSL5 ACSL6 ACVR1B ADAM23 ADAMTS13 ADIPOQ AEBP2 AGPAT3 AGPS AHCY AIFM2 AKR1C1 AKR1C2 AKR1C3 AKT1S1 ALDH3A2 ALOX12 ALOX12B ALOX15 ALOX15B ALOX5 ALOXE3 AMN ANGPTL7 ANO6 AQP3 AQP5 AR ARF6 ARRDC3 ASNS ATF2 ATF3 ATF4 ATG13 ATG16L1 ATG3 ATG4D ATG5 ATG7 ATM ATP5MC3 ATP6V1G2 AURKA BACH1 BAP1 BCAT2 BECN1 BEX1 BID BMAL1 BNIP3 BRD2 BRD3 BRD4 BRD7 BRDT BRPF1 CA9 CAMKK2 CAPG CARS1 CAV1 CBR1 CBS CCDC6 CD44 CD82 CDC25A CDCA3 CDH1 CDKN1A CDKN2A CDO1 CEBPG CFL1 CGAS CHAC1 CHMP1A CHMP5 CHMP6 CHP1 CIRBP CISD1 CISD2 CISD3 CLTRN COPZ1 COQ2 COX4I2 CP CPEB1 CREB1 CREB3 CREB5 CS CTH CTSB CXCL2 CYB5R1 CYBB CYGB CYP4F8 DAZAP1 DCAF7 DDIT3 DDIT4 DDR2 DECR1 DHODH DLD DNAJB6 DPEP1 DPP4 DRD4 DUOX1 DUOX2 DUSP1 ECH1 EGFR EGLN2 EGR1 EIF2AK4 EIF2S1 ELAVL1 ELOVL5 EMC2 ENO3 ENPP2 EPAS1 ETV4 EZH2 FABP4 FADS1 FADS2 FANCD2 FAR1 FBXW7 FDFT1 FH FLT3 FNDC5 FOXO4 FTH1 FTL FURIN FXN FZD7 G6PD GABARAPL1 GABARAPL2 GABPB1 GALNT14 GCH1 GCLC GCLM GDF15 GJA1 GLRX5 GOT1 GPAT4 GPT2 GPX2 GPX4 GRIA3 GSK3B GSS GSTM1 GSTZ1 HAMP HCAR1 HDDC3 HELLS HERPUD1 HIC1 HIF1A HILPDA HMGB1 HMGCR HMOX1 HNF4A HRAS HSD17B11 HSF1 HSPA5 HSPB1 IDH1 IDH2 IDO1 IFNG IL1B IL33 IL6 INTS2 IREB2 ISCU JDP2 JUN KDM3B KDM4A KDM5A KDM5C KDM6B KEAP1 KIF20A KLF2 KLHDC3 KLHL24 KMT2D KRAS LAMP2 LCN2 LGMN LIFR LIG3 LONP1 LPCAT3 LPIN1 LRRFIP1 LURAP1L LYRM1 MAFG MAP1LC3A MAP1LC3B MAP1LC3B2 MAP3K11 MAP3K14 MAP3K5 MAPK1 MAPK14 MAPK3 MAPK8 MAPK9 MAPKAP1 MARCHF5 MDM2 MDM4 MEF2C METTL14 MFN2 MGST1 MIB1 MIB2 MICU1 MLLT1 MLST8 MMD MMP13 MPC1 MT1G MTCH1 MTDH MTF1 MTOR MUC1 MYB MYCN NCF2 NCOA3 NCOA4 NDRG1 NEDD4 NEDD4L NF2 NFE2L2 NFS1 NGB NNMT NOS2 NOX1 NOX4 NOX5 NQO1 NR1D1 NR1D2 NR4A1 NR5A2 NRAS NT5DC2 NUPR1 OSBPL9 OTUB1 OXSR1 P4HB PANX1 PANX2 PAQR3 PARK7 PARP1 PARP10 PARP11 PARP12 PARP14 PARP15 PARP16 PARP2 PARP3 PARP4 PARP6 PARP8 PARP9 PCBP1 PCBP2 PCK2 PDK4 PDSS2 PEBP1 PEDS1 PEX10 PEX12 PEX2 PEX3 PEX6 PGD PGRMC1 PHF21A PHKG2 PIEZO1 PIK3CA PIR PLA2G6 PLIN2 PLIN4 PML POR PPARA PPARD PPARG PPP1R13L PRDX1 PRDX6 PRKAA1 PRKAA2 PRKCA PRNP PROK2 PROM2 PRR5 PSAT1 PTEN PTGS2 PTPN18 PTPN6 QSOX1 RARRES2 RB1 RBMS1 RELA RGS4 RICTOR RIPK1 RNF113A RPL8 RPTOR RRM2 SAT1 SAT2 SCD SCP2 SELENOS SENP1 SESN2 SETD1B SIAH2 SIRT1 SIRT2 SIRT3 SIRT6 SLC11A2 SLC16A1 SLC1A4 SLC1A5 SLC25A28 SLC2A1 SLC2A12 SLC2A14 SLC2A3 SLC2A6 SLC2A8 SLC38A1 SLC39A14 SLC39A7 SLC39A8 SLC3A2 SLC40A1 SLC7A11 SLC7A5 SMAD7 SMG9 SMPD1 SNCA SNX4 SNX5 SOCS1 SOX2 SP1 SQSTM1 SRC SREBF1 SREBF2 SRSF9 STAT3 STEAP3 STING1 STK11 STMN1 SUV39H1 TBK1 TERT TF TFAM TFAP2A TFAP2C TFR2 TFRC TGFB1 TGFBR1 TIMM9 TIMP1 TLR4 TMBIM4 TMEM164 TMSB4X TMSB4Y TNFAIP3 TOR2A TP53 TP63 TRIB2 TRIB3 TRIM21 TRIM26 TRIM46 TSC1 TSC22D3 TTPA TUBE1 TXN TXNIP TXNRD1 TYRO3 UBC ULK1 ULK2 USP11 USP35 USP7 VCP VDAC2 VDAC3 VDR VEGFA VLDLR WIPI1 WIPI2 WWTR1 XBP1 YAP1 YTHDC2 YWHAE YY1AP1 ZEB1 ZFP36 ZFP69B ZNF419

Column: 12885_2024_12741_MOESM6_ESM.xlsx-CRG-Table_S8_Differential_expression_analysis_of_CRGs
Genes (74): ABCB7 ACO2 AOC3 ATOX1 ATP7A ATP7B CCL8 CCS CD274 CDK5RAP1 CDKN2A CISD1 CMC1 COA6 COX11 COX17 CP DBH DBT DLAT DLD DLK2 DLST DNA2 DPYD ELP3 FDX1 GCSH GLRX5 GLS GSS HSPA1A ISCA2 LIAS LIPT1 LIPT2 LOXL2 MAP2K1 MAP2K2 MT-CO1 MT-CO2 MT1A MT1E MT1F MT1G MT1H MT1M MT1X MT2A MTF1 NFE2L2 NLRP3 NTHL1 PDE3B PDHA1 PDHB PDK1 PLOD1 POLE PPAT SCO1 SCO2 SDHB SLC25A3 SLC31A1 SOD1 SURF1 UBE2D1 UBE2D2 UBE2D3 UBE2D4 ULK1 ULK2 VEGFA

Column: 12885_2024_12741_MOESM7_ESM.xlsx-Co-expression-Unnamed_1
Genes (27): ANGPTL7 AOC3 ATF3 CAV1 CDC25A CDCA3 CDO1 CPEB1 CREB5 CXCL2 CYGB DDR2 DUSP1 EGR1 EZH2 IL33 IL6 KIF20A MT1A MT1M NR4A1 PDK4 PLIN4 RRM2 STMN1 ZEB1 ZFP36

Column: 12885_2024_12741_MOESM8_ESM.xlsx-PPI-Additional_file_8_Table_S10_Protein_protein_interaction_PPI_data_of_21_DEBMRGs_found_to_be_associated_with_OS_from_STRINGdb
Genes (17): ADAMTS15 ADAMTS6 COL8A2 CTSA CTSD EGFLAM FMOD FREM3 GPC5 ITGB7 LOXL4 MMP2 NELL1 PLOD3 RPSA SDC1 SLIT2

Column: 12885_2024_12741_MOESM8_ESM.xlsx-PPI-Unnamed_1
Genes (19): ADAMTS6 COL8A2 CTSD EGFLAM FMOD FREM3 GPC5 ITGB7 LOXL4 MMP2 NELL1 PLOD3 RIC8A RPSA SDC1 SLIT2 TENM2 THBS2 VWA1
